Paper: PMC4118469
Gene lists read by software from the paper's tables and supplementary files (Rummagene). Names were converted to human gene symbols, whatever the organism studied; row order is not kept.

Column: v1.xml-Table-Name_of_gene
Genes (6): PINK1 LRRK2 PRKN PARK7 HTRA2 SNCA
